Paper: PMC5787419 (part 5 of 5)
Gene lists read by software from the paper's tables and supplementary files (Rummagene). Names were converted to human gene symbols, whatever the organism studied; row order is not kept.

Column: oncotarget-09-1063-s002.xlsx-Whole_Blood_KEGG-Table_S1_18_The_liquid_associated_gene_pairs_sorted_by_their_appearance_times_for_the_Whole_Blood_tissue_at_KEGG_pathways
Caption: pairs of all tissues based on GO terms and KEGG pathways were shown in **Supplementary Table 1**
Genes (34): ACAA1, ACOT1, ACOT7, ACTN2, ADCY2, AOC2, AOC3, ARPC1A, ARPC1B, ARPC2, ARPC3, ARPC5, B3GNT2, B4GALT4, CDC42, CHST7, CTTN, CYP1A2, CYP2A6, DES, DHFR2, GABRG1, GAD2, GJA1, GLYAT, GNS, GXYLT1, HPD, IFNG, IFNGR1, JUP, NCK2, RPEL1, TUBA1A

Column: oncotarget-09-1063-s002.xlsx-Whole_Blood_KEGG-Unnamed_1
Caption: pairs of all tissues based on GO terms and KEGG pathways were shown in **Supplementary Table 1**
Genes (27): ACOT1, ACOT2, ACOT7, ADRA1A, CSGALNACT1, CSGALNACT2, CTTN, GGT6, HPD, HPSE2, JUP, LEP, MAOA, MAOB, MARCKSL1, NAT2, NFKB1, P2RX5, PDGFA, PECR, PRDX6, PTS, SGCG, ST3GAL3, TUBA1A, TUBA8, UGT2B7

Column: oncotarget-09-1063.nxml--Gene_1
Caption: significantly liquid associated in multiple GO terms or KEGG pathways. We listed in Table **1**  Top 20 most frequent age-associated gene co-expressions for modules defined by GO terms in adiposePPP1R3FTBX21ADORA2BUBA52RPA3TP53PSMB4RFC4
Genes (9): ADORA2B, CARD11, CD3E, CD86, CITED2, IKZF1, PTPN6, STAT5A, SYK

Column: oncotarget-09-1063.nxml--Gene_2
Genes (7): IL13, STAT5A, SYK, TLR4, TNFRSF21, UNC13D, WT1

Column: oncotarget-09-1063.nxml--Gene_1_1
Genes (9): ABR, GTSE1, IGF2, POLD1, POLD3, PSMC3, PSME1, STAT5A, STAT6

Column: oncotarget-09-1063.nxml--Gene_2_1
Genes (8): ADORA2B, PPP1R3F, PSMB4, RFC4, RPA3, TBX21, TP53, UBA52
